Paper: PMC13711407
Gene lists read by software from the paper's tables and supplementary files (Rummagene). Names were converted to human gene symbols, whatever the organism studied; row order is not kept.

Column: v1.xml-Table_1-Primers
Genes (7): TRAF2 GAPDH IL6 CCL17 IL4 NR1H4 NUAK2
